Paper: PMC4538829
Gene lists read by software from the paper's tables and supplementary files (Rummagene). Names were converted to human gene symbols, whatever the organism studied; row order is not kept.

Column: supp_gkv641_NAR-00235-F-2015.R1-SI-update.doc-1-Symbol
Caption: SUPPLEMENTARY DATA
Genes (42): BID, BIRC3, CASP3, CASP9, CCND1, CDC14A, CDKN1A, CTSC, DNAJA2, DNAJC30, DOCK1, FOSL1, FST, GADD45A, GIT2, HRK, HSPA9, IRF2, ITGA1, ITGAL, ITGB1, JUN, KRT80, KRTAP4-8, LTBP3, LYPD6, MAP2K6, MDM2, MMP2, MMP28, MYC, NFKB2, PAK2, PDPK1, PPP1R3C, SERPINE1, TNFRSF10D, TNFRSF12A, TNFRSF21, TNFSF10, TP53, VAV3

Column: supp_gkv641_NAR-00235-F-2015.R1-SI-update.doc-2-Experiment_1; supp_gkv641_NAR-00235-F-2015.R1-SI-update.doc-3-Experiment_2
Caption: SUPPLEMENTARY DATA
Genes (15): ANKH, BIRC3, CCL20, CDKN1A, CLTA, DOCK1, FNBP4, FOSL1, HRK, MAMDC2, MDM2, MEF2D, MMP28, NME2, PTH2R
